Paper: PMC11246604
Source: Rummagene, which extracts columns of genes from supplementary tables. Genes are given as human symbols even where the study used another organism, and not in the table's order.

Column: v1.xml-Table_1-Gene_Name
Genes (20): CHSY1, CXADR, FBLN5, ELN, HNF4G, PCSK1, CPQ, ISL1, PRDM6, PI15, PLCE1, KLHL38, NUMBL, HAS2, IGFBP3, SRR, GOSR2, JCAD, MASP1, FBXO32

Column: v1.xml-Table_2-Gene_Name
Genes (24): ADAMTS9, SASH1, LTBP4, GPX7, CXADR, MRPS21, KANK2, SRL, IGFBP3, CRHR2, ISL1, TMEM170A, CHSY1, PLEKHA2, NUMBL, ANKH, HNF4G, CFDP1, CPQ, ELL, GJA1, FBLN5, GOSR2, KALRN
